Paper: PMC10291819 (part 2 of 3)
Gene lists read by software from the paper's tables and supplementary files (Rummagene). Names were converted to human gene symbols, whatever the organism studied; row order is not kept.

Column: 13287_2023_3380_MOESM11_ESM.pdf-1-CECR7
Genes (29): UNC13A, AGT, MYH13, TNXB, KIAA0040, ZIC1, ITIH5, PTGS1, RIMS3, RTN4RL1, DDO, RARRES2, HEYL, SLC13A5, POU3F3, TRH, TLX2, MYH2, A2M, HCAR1, EDNRB, HR, SIM1, PRKG2, CD70, MMP9, ISLR2, ELN, NUTM2F

Column: 13287_2023_3380_MOESM11_ESM.pdf-2-SPATA20P1
Genes (29): LGI2, APBB1IP, IL21R, MAB21L1, TRIM58, IRX1, TBX15, SERPINF1, KCNH1, ANKRD33, TAC1, ADGRE2, PLA2G5, DCLK3, TRPC6, CDH5, COL6A6, ACADL, PRG4, FOXF2, EGR2, CRLF1, CCN5, CH25H, KLHL30, SIX1, EBF3, GIMAP2, L1TD1

Column: 13287_2023_3380_MOESM11_ESM.pdf-3-C3orf80
Genes (33): RASSF9, ERG, PDE1A, VIT, IGF1, HSFX2, ACKR3, CES1, SFRP1, SMN2, SSC5D, RCAN2, NINJ2, HNF4G, TCIM, PODN, HEPH, AKR1C3, TUNAR, APOD, GATD3, FCGR2A, RGMA, APCDD1, SYT17, DMKN, COL10A1, RSPO4, G0S2, CACNA2D3, SLCO2A1, C8B, GPR65

Column: 13287_2023_3380_MOESM11_ESM.pdf-4-TNNT3
Genes (31): HAS1, PENK, RIMS4, EYA1, INHBE, ALX1, SCN7A, GLDN, SIX2, CST1, SLC1A7, ZMAT4, KRT14, EMX2, ISLR, MMP8, DLX1, MFAP4, RNF182, FOXS1, PALM, SHOX2, ITM2A, TP63, ADRA2A, HTR1F, ZNF704, HOXD1, SOX18, ADAMTSL2, RASA4

Column: 13287_2023_3380_MOESM11_ESM.pdf-5-PCSK9
Genes (24): NRN1, LEF1, STAC, CCN4, PTH1R, IGDCC4, TRIL, ZFHX3, KRT7, PTGDS, NGEF, IL20RB, CYGB, PRDM16, PCDHA11, CD22, F2RL3, PINLYP, OSR2, OTX1, TLE2, MEOX2, MACC1, ECM2

Column: 13287_2023_3380_MOESM11_ESM.pdf-6-ASPN
Genes (24): CECR2, ACAN, CDX1, SYT7, PGAP4, RUNDC3B, BEX5, PDE1C, ABCA6, EYA2, C4B, ADRA2C, GPAT2, MMP13, BHMT, ANKRD65, MYO1D, FAM162B, MKRN3, ANKRD45, GRID1, SEMA3F, C11orf96, CYP1B1

Column: 13287_2023_3380_MOESM11_ESM.pdf-7-TCAM1P
Genes (28): PRKN, UNC5C, ABCA9, TRABD2B, PLXDC1, CLEC2B, DAB1, CYP19A1, GAD1, KCND3, KRT81, CTTNBP2, TBX1, GSTM5, TSPAN11, SNED1, ZIC4, WSCD1, SOD3, PRRX2, CACNA1H, THBD, CSTA, CDHR1, BEAN1, CD163, PPARG, RTP4

Column: 13287_2023_3380_MOESM11_ESM.pdf-8-XXyac-YR38GF2_1
Genes (26): TCF7, BRINP1, NOMO3, MB, CPN2, WNT11, KIAA1755, DLX3, MPZ, RUBCNL, RSPH1, KRT16, DUSP15, EFEMP1, RAB39B, PPP2R2C, EXOC3L2, AKAP19, GREM2, GPR150, THRB, ATP1A2, PODXL, KLF15, LRRC15, EFHD1

Column: 13287_2023_3380_MOESM11_ESM.pdf-9-RP11-357H14_16
Genes (34): MFAP5, ASPA, ITGBL1, ADA2, EBF1, CLIC2, PRTG, SLC7A8, CX3CR1, CILP2, GSC, PAPPA2, FAM78B, IL33R, ABCG1, OLFML2B, KCNJ15, ANO4, DPEP1, CADPS2, PGF, RNF212, UNC5B, BARX1, IL20RA, LAMA4, ROBO4, PLXNA4, SNTB1, ENPP5, DCAF12L2, DLX2, GOLGA8O, EVI2B

Column: 13287_2023_3380_MOESM11_ESM.pdf-10-ACP5
Genes (30): GLIPR1L2, DRAXIN, GPX3, SALL1, LRATD1, COL14A1, EVI2A, MRO, VEGFD, ESM1, SPATA22, MAFB, APOL3, ACSL5, PCDHB3, RGN, RASSF2, GJA5, FRMD7, EMCN, PTPRN, PRRG4, AEBP1, EPHB3, PWP2, OR2A1, SLC5A9, RNF157, GRM1, EBF2

Column: 13287_2023_3380_MOESM11_ESM.pdf-11-CADPS
Genes (39): GAS7, NOVA1, C2, GPR158, IGFBP5, PCDHB5, STEAP2, HSD11B1, TSKS, AFAP1L2, IL13RA2, PPP1R14A, TAFA5, LAPTM5, IL34, THBS4, LRMDA, RASA4B, NDNF, COL6A2, NHS, VSTM4, MXRA5, STAC2, COL6A3, ACSM3, HAS2, PROM2, NPAS3, FPR3, CHRD, CCDC13, PDGFRB, LAMA2, DLX5, FOXO6, INSYN1, TMEM204, BMF

Column: 13287_2023_3380_MOESM11_ESM.pdf-12-HLA-DPA1
Genes (31): B3GALT2, DAPK2, TNFSF9, RASL11B, PTGIS, EYA4, CLEC3B, GPAM, HSPB2, TMEM100, NTM, SLC6A15, ABCB4, PGM5, COL5A3, KLF14, CACNB4, TDRD1, SPESP1, MSC, ACE, ACVRL1, GCNT4, SRRM3, ITGA9, DMGDH, CACNA1C, SORCS2, SFMBT2, HTR2B, CNGA3

Column: 13287_2023_3380_MOESM11_ESM.pdf-13-CFD
Genes (34): FOXP2, BMPR1B, PCDH18, NRCAM, DAAM2, ARHGEF16, TSPAN18, KCND2, PECAM1, FERMT3, POSTN, SLC22A23, CCDC152, FBXO39, VMO1, TULP2, IFI30, HTRA1, PCDHB6, PATJ, C12orf56, TRIB3, FOXD2, NLRP10, WNT9A, IGFN1, FGF14, SATB2, FMN1, MYL4, DBP, NCALD, SGCD, ADAMTSL3

Column: 13287_2023_3380_MOESM11_ESM.pdf-14-NTRK2
Genes (31): PIWIL4, ZNF385D, PCDHB10, PLAAT4, TNFRSF1B, CSDC2, FOXC1, RAB3IL1, NPR3, CNIH3, MMP2, ACKR4, EPHB1, EGR3, IL15RA, OTULINL, ERICH2, RFX8, HOXB8, OPCML, DLEU7, TMEM169, PPARGC1A, COL6A1, CKB, PAX9, COL16A1, LTBP2, RGPD2, PTPN20, SLIT3

Column: 13287_2023_3380_MOESM11_ESM.pdf-15-EMP1
Genes (35): AUTS2, SLC22A15, MCOLN3, SYT12, F2R, ZMAT1, STEAP1, ADAM32, APOL6, FIBIN, COXFA4L2, TRPA1, NLRP2, TTLL9, NOTCH3, HHIP, OLFML1, AXIN2, SP6, LRRN4CL, PACRG, IRX3, ADCY4, SLC30A3, RHD, PIWIL2, BCL2, HMOX1, TDRD6, ZNF385B, PCDH1, TSPAN12, FBXO32, MMP11, NDRG1

Column: 13287_2023_3380_MOESM11_ESM.pdf-16-TSC22D3
Genes (39): ANPEP, CPAMD8, AOC3, ZNF391, ANGPTL4, CUBN, TRIB2, MAMDC2, LRRC32, MYEOV, RAP1GAP, PALM2AKAP2, PCDHB2, ISL2, TBX4, RENBP, INMT, CXCL12, TLR4, DOK1, HOXD3, PCDHB7, SEMA7A, RGCC, SH3BGR, PLPP3, SLC44A3, BAIAP2L2, LSP1, TNNC2, DACT3, THBS1, HFE, SOBP, EDA2R, FZD3, HECW1, WNT7B, NR5A2

Column: 13287_2023_3380_MOESM11_ESM.pdf-17-KRT86
Genes (33): ODAD3, MFAP3L, ISM1, CLDN14, SULT1A1, KLF4, IFITM10, NMNAT2, GALNT12, KCNK2, ALDH1A2, TAMALIN, EGFLAM, CLGN, MAP6, EPB41L3, AKR1C1, ATF5, PTPRE, PPL, SYNDIG1, FAM149A, CGREF1, GABRB3, NRXN2, BGN, C1S, JMY, BHMT2, MAP4K1, LRP1, P2RX7, FLG

Column: 13287_2023_3380_MOESM11_ESM.pdf-18-NPIPA1
Genes (33): SKOR1, IRAK3, MAB21L3, HOXB3, SYN2, C1R, CLEC14A, AK8, ABCC9, TNFRSF11A, HLA-A, SPAAR, SLC31A2, RNF125, PARP10, RASD1, PCDHB15, ELFN1, GPC6, FMNL1, CCPG1, PLAC9, PTGER1, INSR, ZNF521, OSCAR, TRPV4, OTUD7A, MESP2, VDR, GRB14, PDPN, SYNE3

Column: 13287_2023_3380_MOESM11_ESM.pdf-19-AC068282_3
Genes (31): INSIG1, SH3PXD2A, CLDN7, PCK2, SYTL3, RGS16, LY96, PTER, VWA5A, TMEM59L, GRIA1, INSYN2B, MKNK2, TMEM8B, LARGE1, TRIM47, FYB1, HOXB4, ADAMTS2, CHRNA9, TGFBI, SOX13, SLC37A1, MEDAG, FHIT, PTPN22, PTPRZ1, GNG7, ADTRP, DDIT4, VSTM2L

Column: 13287_2023_3380_MOESM11_ESM.pdf-20-CORO2B
Genes (32): HAPLN3, LGALS9, ITGA11, THBS2, PODNL1, ITGA10, GHDC, MT1M, KLF8, DNER, EXTL1, ENPP4, IFI27, EPOP, PAMR1, NATD1, SAMD11, PTGIR, DACT1, ITGB2, SNAI1, ATP10A, FBLN2, PTPRM, LMO2, TNFRSF14, HEY1, F8, SLC1A2, C1QTNF3, FRAT1, LRP4

Column: 13287_2023_3380_MOESM11_ESM.pdf-21-TBX18
Genes (31): PTPRB, CYP7B1, GUCY1A2, FNDC5, BACE2, PCDHB8, LAMA1, TENM3, LRRC17, KCTD12, GLI1, CYP11A1, GLIS2, BMERB1, A4GALT, SETBP1, ERFE, SRPX, PCBP3, OLFM1, BEX4, SEMA3E, SERPINE2, POLR2J3, CPED1, TNS2, SLC25A27, GMNC, SERTAD4, SCD, TOX2

Column: 13287_2023_3380_MOESM11_ESM.pdf-22-RP11-723O4_2
Genes (34): RORA, ZNF395, HS3ST3A1, POLR2J2, OTUD1, CNTN3, NXPH4, FRMPD4, MUC20, NCF2, ADM2, FAM20C, PLAU, PNPLA3, SH3KBP1, LAMB3, BACH2, TWIST2, YPEL3, KY, KLHL13, IL16, ENG, IRS2, PLBD1, SLFN5, ICAM2, FBLN7, CASS4, NPL, ANGPTL1, SLCO3A1, PRRX1, MOXD1

Column: 13287_2023_3380_MOESM11_ESM.pdf-23-MIR497HG
Genes (36): MAP2, KIRREL3, GDF6, PABPC5, LDHD, ARHGAP28, ECM1, XAF1, NR1D1, CREG1, CRYM, ZNF423, PLSCR4, TBC1D8, PBX4, MGST1, CCL28, PCDHB14, NUPR1, CCDC80, TREX2, SESN3, UPK3BL1, TIPE3, COL1A1, PROS1, IRF1, CRACR2A, PRICKLE1, VCAN, PIK3IP1, ZNF883, DSP, NBL1, ARHGAP26, FAP

Column: 13287_2023_3380_MOESM11_ESM.pdf-24-HYAL1
Genes (33): GAA, AMZ1, CPNE8, TEF, PTPRG, MYO7B, GRAMD4, FAM156A, NR4A1, SNX18, SLAMF8, YPEL2, LTBP3, ACSS3, ALPL, KAZALD1, CREG2, CD248, CSF1R, HOXB5, OAF, TRANK1, HOXB2, FBLN5, PRCD, DOK6, ETV1, SERINC2, SPDYE2, PPFIA4, C1QTNF5, KCTD14, LGALS3

Column: 13287_2023_3380_MOESM11_ESM.pdf-25-RP11-44N22_3
Genes (34): SMIM43, IL3RA, LHFPL6, ADAMTS4, LNX1, NME5, FLT3LG, MYLK4, CTSD, HOMER2, GPNMB, PRX, NPAS2, PDE4A, MN1, CHST11, HS3ST3B1, FTCDNL1, PCDHB13, HOXA2, VXN, ADAM22, ALDH1L2, PLEKHF1, PORCN, SPHK1, CCDC3, ZCCHC14, CTSF, FN1, FMN2, PPIL6, FMNL3, TRPS1

Column: 13287_2023_3380_MOESM11_ESM.pdf-26-CXXC5
Genes (37): DEPTOR, FIBCD1, TCN2, INPP4B, SLC15A3, CYP4V2, AZIN2, PCDH7, FCER1G, FBN1, ITPR3, EEIG2, LOXL3, MSX1, TIAM1, PCDHGB3, ADGRA2, DNM3, ITPRIPL2, PNRC1, AK5, AKNA, HSD3B7, NFIX, FAT2, RADIL, CYP2A7, COL1A2, BCL2L11, FLRT1, CDHR3, ADAMTSL4, MRC2, C11orf52, FZD1, DGLUCY, KLF13

Column: 13287_2023_3380_MOESM11_ESM.pdf-27-KLHL24
Genes (38): PRR15, PARP15, MAPK13, TRMT9B, PLXND1, ANO7, MXI1, SESN2, ZNF658, GNAO1, CYP2E1, WDR81, LFNG, TAF4B, CPM, METRNL, PPP1R3G, M1AP, HOXD8, SOX9, GFRA1, AMACR, MMP14, CCT6B, RASSF5, ASAP3, ANGPTL2, ACSS2, ABCA8, IFIT2, GPX7, PCOLCE, PSMB9, POPDC3, KIAA1549L, DDR2, TCP11L2, NR4A3

Column: 13287_2023_3380_MOESM11_ESM.pdf-28-GYPE
Genes (35): CBLB, BOC, PITPNC1, LRRK2, MEGF8, TSNARE1, GADD45B, PLCL2, CUEDC1, ZP3, TTC39A, TACR2, LYRM9, STEAP1B, CBS, KATNAL2, AGAP9, PITPNM3, SNX9, TIMP2, JDP2, MILR1, WASF3, PLCL1, CALHM2, PSAT1, CYBRD1, ZNF843, SLC6A9, ORAI3, GALNT15, CATSPERT, SPATA13, ASNS, RXRA

Column: 13287_2023_3380_MOESM11_ESM.pdf-29-DIRAS1
Genes (36): RNF24, ADAMTS7, SKI, HOXB6, FAM110B, CARD6, PHEX, SLC1A4, NSMAF, ARHGAP27, ARHGEF6, ADGRD1, CD68, RNF187, CALB2, PEX11G, CCDC188, CABLES1, ZNF365, BHLHE40, TMT1A, CSF1, DHX58, SLC2A5, WNT5A, BICC1, PPP1R3B, ZNRF2, STXBP5, XPOT, TRAPPC6A, KITLG, KCNG1, MXRA8, FGFR2, MDFIC

Column: 13287_2023_3380_MOESM11_ESM.pdf-30-SLC4A4
Genes (40): STAC3, CERCAM, CD302, EVA1A, SLC25A34, EFCAB6, ULK1, BRI3, CLEC2D, ZNF503, IER5L, PLCG2, PDLIM2, FOXO4, ZMIZ1, DOCK10, PSAP, ARHGAP6, CAPN3, CYTH3, ABHD14B, S1PR2, ABCC2, ATF4, KLF11, ANKRD9, CCBE1, KIAA1614, EML1, ABTB1, MOB3A, MTURN, TCEA1, OSBPL8, CAPS2, ARID5A, NECAB2, FZD7, KDM7A, TPP1

Column: 13287_2023_3380_MOESM11_ESM.pdf-31-ADAMTS10
Genes (39): BTG1, HOXB7, ZHX2, CTSL, EHBP1, CRTC3, TSHZ3, NR1D2, LAYN, EMP2, SERINC5, CPS1, BEST1, SIX4, NIBAN1, PHGDH, CPEB1, ZNF358, TCF4, SREBF1, CLTCL1, PDGFRA, MGLL, TMEM140, NID1, FANK1, COL5A1, RUNX1, PIP5KL1, TENM4, RGS17, TIMP4, ABCA2, VEGFA, ZCCHC24, TMC7, SLFN11, CFAP69, CDH13

Column: 13287_2023_3380_MOESM11_ESM.pdf-32-RP11-395L14_18
Genes (35): CEBPB, MSX2, INSYN2A, HSPG2, TRIM38, LIPC, TTC39B, BMAL1, FAM241A, GRN, PLEKHH2, MAP2K5, DNAAF11, LBX2, SFT2D2, ANTXR1, EXOSC6, SEPSECS, ARHGAP31, ASB13, CD109, SIAE, VEGFB, LHPP, LAMC1, TBC1D16, RPS6KA2, TESK2, FGFBP3, PLA2G6, MAMLD1, FAT1, OLFM2, B3GLCT, RALA

Column: 13287_2023_3380_MOESM11_ESM.pdf-33-LGALS3BP
Genes (39): STEAP3, SACK1H, SSH3, CHST15, CCDC146, LRP3, TK2, EVC2, SLC16A3, CDK14, PIGBOS1, ZNF678, KLHL35, DOCK11, TRIM25, ABTB2, POPDC1, DIS3L, SUSD6, TAGLN2, AMOT, FADS3, RCOR3, TMEM97, LDLRAD3, TSC22D1, KANK2, MID1IP1, DCN, B4GALT5, GNG2, LPXN, PLBD2, FAM86B1, SHB, ADD3, HEXA, HDAC5, FTH1

Column: 13287_2023_3380_MOESM11_ESM.pdf-34-CHSY1
Genes (35): SDF2L1, SAMD3, PALS1, PAPSS1, NOL6, SPRY3, EFNA4, ITPRID2, CCDC50, MBP, ARVCF, SNRPN, EID3, SLC4A3, PLB1, MGST2, TMEM35A, GSTM3, TMED5, PRR19, ADAM15, PFKP, TRABD2A, TRPV3, SPEG, PON2, KBTBD8, NUAK2, MAPRE2, FNBP1L, KLF5, KIF17, CATSPER2, ITM2C, DCBLD1

Column: 13287_2023_3380_MOESM11_ESM.pdf-35-HMGN3
Genes (36): ALDH3B1, SKP2, PICK1, TNIK, DUSP1, AGFG2, BAG2, CYRIB, H4C9, NACAD, MCC, MET, NEFH, DPF1, METTL27, SEMA3C, DISC1, BMPER, FZD5, CTPS1, AP1G2, H2BC12, CHAC2, CCDC169, PHLDA2, PPME1, FSCN1, ULBP2, TMEM102, BOLA2, ITGA4, PAPSS2, LRRC7, MAP4K2, GGH, GDAP1

Column: 13287_2023_3380_MOESM11_ESM.pdf-36-ARSJ
Genes (39): KRT17, GADD45A, RALGPS2, ZNF714, SHTN1, KIAA1549, NBEA, SERPINI1, PPM1J, CERKL, TLE4, TNFAIP3, SLC25A18, FBLIM1, NBEAL2, ETS2, BST1, NECTIN2, HACD1, RRP7A, CNN1, FRK, EFNA5, THY1, DENND3, TNFRSF21, RGS14, MICA, PKN3, PRXL2B, SPOCD1, NDUFA12, GAB3, RAPGEFL1, RAB20, ADAM9, FAXC, BZW2, ADAMTS15

Column: 13287_2023_3380_MOESM11_ESM.pdf-37-DOCK4
Genes (36): ODC1, ITSN1, PRELID2, PAPPA, LRRC3, TYW1B, TMEM144, TRO, ISOC1, ISG15, MARCKSL1, LMO3, PRR7, CEMIP2, ACOT1, EVA1C, JPT1, FABP5, STX11, PSEN2, CDH24, BFSP1, ATP11A, CXCR6, INPP5F, CFH, RAD18, CD9, PIP4K2C, TXNRD1, FSIP2, ACP6, AFF2, SLC29A1, ATP2C1, CALM2

Column: 13287_2023_3380_MOESM11_ESM.pdf-38-CNKSR2
Genes (33): HMOX2, TES, FAM50B, ERRFI1, RANBP17, NDRG4, TINAGL1, FAXDC2, KCNAB3, MID1, PLS3, SNCAIP, TRIM5, TUBB2A, BHLHE41, STXBP2, STRIP2, ANKRD34A, FRY, SINHCAF, NRXN3, VAT1L, ATP10D, THSD1, PANX2, PLA2G4C, TMEM106A, COL8A1, IVNS1ABP, TAF7L, ZNF117, LRP2BP, GRK3

Column: 13287_2023_3380_MOESM11_ESM.pdf-39-CAND2
Genes (35): SAMD10, PDCD1LG2, COBLL1, RAB3A, KRT80, SYT15, PLEK2, NRP2, HOXA11, FUCA1, HPSE, PLOD2, ESPNL, PLEKHH1, CCDC68, ANKLE1, MATCAP2, KLHL3, INPP5J, MAMSTR, TUBB3, KALRN, GASK1B, CARD16, SFXN2, LGALSL, H3-7, RASL11A, PSD, PTK2B, NME9, TGFB2, CCDC200, PSORS1C1, S1PR3

Column: 13287_2023_3380_MOESM11_ESM.pdf-40-RP11-15H20_6
Genes (31): NHERF2, CDKL2, TSPAN9, ASGR1, MFSD2A, SEMA3B, FAM43A, ZNF439, DISP2, IFNE, JAM2, ZNF793, ZDHHC11, TOM1L1, GPC2, ANK1, GATA6, TIAM2, CYB5R2, ADAMTS9, CCNB3, REEP2, NAP1L3, TNFRSF10A, ERV3-1, C3orf70, ZNF850, PPIL1, PFKFB3, CFAP46, SDC4

Column: 13287_2023_3380_MOESM11_ESM.pdf-41-JPH2
Genes (34): GALE, OCIAD2, CELSR2, UTS2B, KCNMB4, TMEM182, TCAF2, JCHAIN, TRIM24, SYNE2, PPP1R36, STAB1, PRR5, ZNF711, BRSK2, CDK15, RDH10, CTXN1, RHPN2, SLFNL1, STK26, HOGA1, AAMDC, EAF2, LMOD1, PPM1H, XDH, ACVR1C, TUBB2B, PLXNB3, RAB7B, USP43, GLS, MSI2

Column: 13287_2023_3380_MOESM11_ESM.pdf-42-TRIM6
Genes (39): ARHGDIB, LETM2, SGPP2, NEK5, WNT2B, CFAP45, VWA7, STK32A, ADAM21, NOS3, EPHA2, HTR7, ATG9B, PLEKHN1, CCL20, SERPINB9, MDK, CEP70, KCTD16, SHANK1, AKR1B1, PIM2, FAM133A, PGM2L1, DPP4, GUCY1B1, MMRN2, MEX3A, ACTA2, RAB11FIP1, IL31RA, ARL9, CENPV, CABCOCO1, PERM1, ELAPOR1, H1-2, ZNF488, GCNT1

Column: 13287_2023_3380_MOESM11_ESM.pdf-43-SMAD3
Genes (36): PCLO, ST8SIA4, EPHB6, CSRP1, PABPC4L, SH2D2A, LMNTD2, PNMA2, SYNGR1, TNFSF13B, TSPAN15, DNASE1L1, HTRA4, GSTT2B, TAFA3, PDE10A, SLC14A1, LYN, ARFGEF3, CDCP1, ARHGEF28, TENT5C, MECOM, ST3GAL5, S100A2, GBGT1, FRMD4B, TJP2, MBNL3, OAS3, ZNF804A, S1PR3, LPAR3, RAMP1, PKP3, TPD52L1

Column: 13287_2023_3380_MOESM11_ESM.pdf-44-ANOS1
Genes (35): SLC9C1, IL27RA, FILIP1L, PITX2, H3C6, FAR2, IGF2BP1, TNNT1, EPHB2, HOXD9, SARM1, FAM86B2, ADCY2, MMP24, INTS6L, PALM3, NHLH1, ABCA3, FBXW10B, PM20D2, RHOF, COXFA4L3, CEND1, AQP1, ACHE, SLC25A4, ARHGEF37, FSD1, BAMBI, SYNPO2, GMPR, FBXO41, HHEX, PLEKHA2, PIK3R3

Column: 13287_2023_3380_MOESM11_ESM.pdf-45-HEPHL1
Genes (29): DEF6, ASRGL1, CYFIP2, PTGS2, PALMD, UNC13D, GSDME, TNFRSF11B, TRIM46, NCKAP5, BNC1, KLHL4, TRIM14, SHISAL1, PTPRQ, GBP1, CDH18, SLC17A9, NEBL, CCDC85C, LAMA3, CBX2, ARHGEF19, MB21D2, RHOU, S1PR5, ITGB1BP2, GPR39, CYP2B6

Column: 13287_2023_3380_MOESM11_ESM.pdf-46-RAB27B
Genes (30): AQP3, STON1, CREB5, ARHGAP4, APBA2, BST2, HMGA2, ZNF114, H4C8, SLC38A11, SERPINA1, DRP2, TMEM25, TM6SF2, PIK3AP1, SLC15A2, KRABD1, SLC27A6, SYNM, SHC3, ITGA3, SOWAHD, DIO2, WFIKKN2, TLDC2, SLC12A7, MYCL, LXN, AFP, CD274

Column: 13287_2023_3380_MOESM11_ESM.pdf-47-SLC9A3R1
Genes (36): FOXE1, IL11, OXTR, GLIPR1, IFI6, RBM47, C3orf52, C4BPB, TPPP, AMIGO2, SOCS1, MYOZ1, ADAM19, CSRNP3, CARD10, RAMP2, CSPG4, MARK1, RAC3, C22orf15, EFHC2, SAMD12, PEG10, CCND2, BDNF, GNA14, NIPA1, ENTREP2, GJC1, CARNS1, SLC26A8, LUZP2, TMEM255B, ATP7B, GRIK2, TLR1

Column: 13287_2023_3380_MOESM11_ESM.pdf-48-TIMM8AP1
Genes (35): MELTF, SNTG2, LYL1, RAB11FIP4, DOCK2, EPCAM, ANXA8, PTGER2, PTHLH, NPW, MLLT11, PACSIN3, RRAD, PDE3B, ANKEF1, VTN, ATP2B4, CAMK2N1, C1QTNF2, C1orf115, STXBP5L, ADORA2B, ICOSLG, MAGEL2, ICAM5, RNFT2, FREM1, TRPM2, PHKA1, PIK3C2B, RPS6KL1, GATA3, FHL1, EZR, GCSAM

Column: 13287_2023_3380_MOESM11_ESM.pdf-49-OBSCN
Genes (29): RBM44, ERBB4, POPDC2, SLC47A2, SSTR1, TRHDE, GALNT3, AP1M2, FSTL3, PLEKHG3, CDH15, SEMA3D, AREG, FOXF1, TMEFF2, SORBS1, C3AR1, TMSB15A, DOCK8, HGF, MYEF2, SLC22A3, PPP1R14C, NRGN, APLP1, ADAM23, ADARB1, CCDC81, SYNGR2

Column: 13287_2023_3380_MOESM11_ESM.pdf-50-HOXC11
Genes (31): CDH20, RPS6KA1, ATP8B3, FUT1, TRIM29, SYNPO2L, PLK2, STK33, CHD7, SPAG17, RSPO2, E2F8, RASL10B, FABP4, ICA1, NAALAD2, AKAP5, EPHX4, EGLN3, HES4, DIRAS3, PLS1, SYNPO, OGFRL1, RAB17, ST6GAL2, PPP4R4, PDK4, ERC2, RASAL3, DAPK1

Column: 13287_2023_3380_MOESM11_ESM.pdf-51-NEURL1B
Genes (33): TNFRSF9, ARHGEF26, SH3GL3, CSNK2A3, ANXA8L1, RARB, SYT9, CD74, ART4, SOX6, GTF2A1L, COLEC10, FAM241B, PKD1L1, HBEGF, TMEM37, NTF3, PTGES3L, CRB1, SMCO3, HAPLN4, ITPRIPL1, CDH10, KCNS1, EPHA4, H2AC13, DNAH11, GDF5, EPHA3, OGDHL, ADGRF4, BDKRB1, F12

Column: 13287_2023_3380_MOESM11_ESM.pdf-52-DES
Genes (33): FCHO1, IGSF5, CDKL4, RGS2, DPYSL4, CYP2J2, NALF1, H3C4, CHRM2, KLHL23, ANXA10, AKAP6, LIF, SYTL5, ALDH1A3, MCHR1, RASSF7, TSPAN13, RETREG1, BCO2, ELOVL2, RAB38, MPP7, ADAP2, CNTN6, IGF2BP3, IGF2, ANO2, TM4SF18, SDK1, CSRP2, TESMIN, LRRC1

Column: 13287_2023_3380_MOESM11_ESM.pdf-53-KNDC1
Genes (34): SULT1B1, MAB21L2, SEMA6A, RARRES1, AP1S3, HTR1B, SYT1, CORO1A, KIT, TMEM108, LYPD6, SH3RF2, ASPHD1, RASGRF1, FAM221A, NPTX1, HSD17B6, PTN, ABCG2, ARSL, NYAP1, BIRC3, ANKRD18B, SORT1, CPNE5, STRA6, TRIM36, CCNJL, CD80, PYGM, TYRP1, CDK18, KCTD4, ISYNA1

Column: 13287_2023_3380_MOESM11_ESM.pdf-54-RASGRF2
Genes (34): MDFI, IGSF11, RGS4, GCA, SCN5A, IL1A, KRT18, MYRFL, GALNTL6, CA3, CAMK2A, SIM2, ADGRL3, VWDE, GARNL3, EPPK1, WNK3, NEDD4L, JUP, CHRNA5, GBP4, TM4SF1, ABTB3, PAQR9, HSPA2, IRAG2, DBNDD1, MYOCD, MOV10L1, IL1RAPL1, EDARADD, NDRG2, ARSI, HTR1D

Column: 13287_2023_3380_MOESM11_ESM.pdf-55-ARHGEF3
Genes (31): FILIP1, PDGFRL, SLC16A12, LYPD6B, IGFBP2, KCNQ3, MGAT5B, GSTT2, RAB37, FLRT3, FBXO2, ZNF185, B4GALNT4, PLCH2, PARD6B, MCTP2, ADAMTS3, DAW1, LONRF2, COL4A5, RGS5, SH3TC1, NPY4R, DUSP8, H2BC9, HAND2, TAGLN3, TOR4A, PRG2, PRSS35, PKP1

Column: 13287_2023_3380_MOESM11_ESM.pdf-56-MYZAP
Genes (35): GLIS1, ANXA3, ST6GALNAC3, XKR5, COX6B2, PDIA2, ASXL3, GNG4, PPP2R2B, APOA1, SCIN, TFEC, C1QL4, CNTNAP2, MGARP, FAM110C, PDLIM3, NIPAL4, PDZRN4, F11R, NFE2L3, RDM1, MMP23B, SLC16A9, NELL2, BCHE, SPTBN2, ODAD2, ANO5, CARD11, CHMP4C, ERICH5, FGF9, HFM1, KLHL31

Column: 13287_2023_3380_MOESM11_ESM.pdf-57-IGSF3
Genes (30): PLAAT1, SEL1L2, COL25A1, LINGO2, SLC2A8, HID1, PGR, LANCL3, MATN2, GPR183, LRRN3, GALNT9, TLL1, ZDHHC11B, CRISPLD1, VSIG1, STOX2, GSDMA, GALNT18, MSLN, PTPN3, BMP4, FRRS1L, PLEKHA7, OPTC, TLR2, LRRN4, ANXA8, LLGL2, CCDC190

Column: 13287_2023_3380_MOESM11_ESM.pdf-58-BEGAIN
Genes (28): SLC15A1, COL4A6, ABLIM2, SPINT1, RFLNA, DHRS9, TTLL11, IQGAP2, VCAM1, XK, ADD2, GPR88, JPH1, EGF, C20orf141, GPRC5A, FHIP1A, C5orf46, ENTREP1, CDH8, OOEP, SLC27A2, TPD52, DNAJC22, MYBPHL, SOX11, ATRNL1, KCNH2

Column: 13287_2023_3380_MOESM11_ESM.pdf-59-RP11-465B22_3
Genes (30): CSMD3, THSD7A, PITX1, NETO1, CNTN5, SLCO4A1, URAD, LYLDT1, TMPRSS11B, SBK2, MAL2, FLT1, DOK2, WFDC13, HS6ST3, EXPH5, C1orf226, SORL1, HPSE2, TMEM151A, NIPAL1, PRND, PAK6, CCDC33, GRIP1, KIF5C, ZPLD1, NCAM1, AGR2, IL1B

Column: 13287_2023_3380_MOESM11_ESM.pdf-60-FAM124B
Genes (28): IP6K3, GNAZ, PCDH10, TXK, GABRB2, PADI1, HSD3B1, SMIM1, CNGA1, CDH7, LYPD1, CPA4, MDGA2, SLPI, MAP3K9, TSPAN8, L1CAM, ADAMTS20, SLC24A3, EFNB2, DUSP4, MLC1, PRKCB, CD200, SOX17, TESC, ACTBL2, ADAMTS19

Column: 13287_2023_3380_MOESM11_ESM.pdf-61-IL21-AS1
Genes (29): PRR9, NPFFR2, PKP2, ODAM, LRATD2, HOXD11, SHROOM2, CNTN1, ARSH, SLITRK5, KCNA4, OR51E2, ARAP2, LIX1, GUCY1A1, SPOCK3, RTN1, SAMD5, ST6GALNAC5, NAT2, TMEM88, CTNNA3, KCNN2, GPR143, PKHD1L1, BEST3, SERTM2, KCNK13, HOXD13

Column: 13287_2023_3380_MOESM11_ESM.pdf-62-HOXD10
Genes (33): VANGL2, TBX20, CADM1, KDR, CXADR, ATP6V0A4, DSC3, PARM1, ALDH1A1, EEF1A2, LRRTM3, DSC2, NPPB, GPR37, HOXA13, SORCS1, BRINP3, ACTG2, NOS1AP, CPXM1, MYRF, SLC35F3, FDCSP, TFAP2A, NDST3, GCNT2, GRID2, DPP10, KRT8, CHRM3, GPRC5D, SULT1E1, DSG3

Column: 13287_2023_3380_MOESM10_ESM.pdf-0-Gene_name
Caption: (7%) differentially expressed genes (> twofold) (Additional file 8: Fig. S4C, Additional files 9, **10**)  Additional file 10: Table S5. List of Differentially expressed genes between UC-hMSCsand BM-hMSCs. Log2 FoldChange > 1 or < − 1, p-value < 0.05
Genes (35): MYRF, HOXD11, VAT1L, HOXA13, IL1B, NPPB, IL33, KRT8, SULT1E1, IL1A, CACNG7, KCNK13, DAW1, NETO1, DPP10, SLC35F3, BCHE, CXCL5, FLT1, TBX20, DSC3, CXCL6, FOXF1, HOXB9, BRINP3, HAND2, ALDH1A1, CXADR, STXBP5L, CNTN5, MMP3, SSTR1, KDR, CARD11, HOXD10

Column: 13287_2023_3380_MOESM10_ESM.pdf-1-HTR1D
Genes (36): SPOCK3, ANXA8, TNFRSF9, CXCL8, ANXA3, HIF3A, PI16, SEMA3D, NDST3, OR51E2, PLD5, FUT1, ARSH, ST6GALNAC3, GSDMA, PARM1, GALNT13, DMRT2, GPR143, ASXL3, DSC2, MMP1, KCNH5, KCNN2, ARAP2, EEF1A2, SHC3, KRT18, MOV10L1, F3, ST6GAL2, FDCSP, NIPAL4, PAQR9, MDGA2, SOX17

Column: 13287_2023_3380_MOESM10_ESM.pdf-2-CAMK2A
Genes (31): TMEM88, CADPS, NPY4R, ANXA8L1, MT1G, MAP3K21, HTR1B, CXCL3, ASTN1, ADAM19, LMNTD1, ST6GALNAC5, LIX1, SLITRK5, FGF9, PKP2, MMP23B, CDH10, TRIM55, LINGO2, ODAM, SGCG, ADGRF4, S1PR5, EPB41L3, PKHD1L1, PRR9, WNK4, IQGAP2, ADGRG6, IL1RN
